Paper: PMC10035254 (part 1 of 2)
Gene lists read by software from the paper's tables and supplementary files (Rummagene). Names were converted to human gene symbols, whatever the organism studied; row order is not kept.

Column: 40478_2023_1543_MOESM2_ESM.xlsx-Gene_Targets-TargetName
Caption: (HIE)/hypoxia or periventricular leukomalacia (PVL). ROI in injured infants, termed iROI, were divided into **2**  Additional file 2: Sheet 1. Digital spatial transcriptomic profiling of human infant brain injury. Normalized RNA counts for 1825 targets, for 12 ROI per sample. N = 6 control infants, 6 injured infants. ROI: region of interest. cROI: ROI from control infants. iROI-M+: ROI from normally myelinating regions of injured infants. iROI-M−: ROI from hypomyelinating regions of injured infants
Genes (1815): CD74, TNFAIP6, CD36, CTAGE1, POU5F1, TERT, CD63, CDC14A, CDK6, IRAK4, UTY, IL24, RET, LTF, CDK1, DTX3L, IFNL1, ESR1, GTF2H3, CXCR5, POU2AF1, COL6A3, CASP1, MMRN2, MASP1, CDH3, CYP4A22, HRAS, HMGA2, CCNE1, BRCA1, GIMAP4, UQCRQ, CACNA2D1, MYD88, MTOR, FYN, MAP2K6, AMER1, PARP4, ERO1A, SOS1, FOLH1, AIRE, LEFTY2, ASNS, FANCC, TGFBR2, MUC1, SLAMF7, NFATC4, KMT2C, NFKBIZ, ID2, ADH6, CCR4, CD1C, LEP, MAPT, IL7R, CD81, COL5A1, H3-3A, IL4R, WNT7A, COL6A6, MUTYH, IL5RA, TNFRSF14, TIGIT, PRMT8, WNT11, IRAK2, EGFR, IFNL2, PSMD7, GNG7, HSPA2, PSEN2, IFI6, SLC16A1, SH2D1A, TRAF1, PRKCG, OAS2, TPI1, GPR160, SOST, NUMBL, GNAS, FUT8, JAG1, WNT5B, NDUFB1, CD7, LEPR, SPN, HDAC3, CEBPE, STMN1, MCAM, IL18RAP, CCL11, GRIA3, DOCK9, DTX1, GPX4, GPSM3, SAMSN1, NOTCH1, PPP3CB, MAD2L2, CREBBP, ACSF3, AKAP1, CSF3, ELOB, G6PD, SERPINA1, CDH2, VCAM1, ITGAE, ARG1, TLR3, IDO1, FOXA1, MAPK11, ADH1B, IL1R1, CTSW, NCAM1, FGF17, ARID2, SMAD3, IL2RB, TOP2A, SOX10, CD40, GOT2, ALKBH2, FGF9, CAMP, CXCL8, PPARGC1A, CCNE2, FAS, SDHA, FOXL2, MDC1, ENO1, FANCL, GLUD1, IL15, GADD45G, IL33, HES5, APH1B, NFAM1, B2M, APOA2, CPA3, CDH1, VSIR, ADM, ARNT, SPP1, IL17A, U2AF1, TPO, SBNO2, ULBP2, PMEL, DUOX1, NTF3, FZD9, SPRY4, CXCL3, PPP2R1A, C1QA, TDO2, ITPK1, TNFSF18, FGFR3, PTTG2, MAPK14, MEFV, MELK, CD3D, PTPN11, ATG7, MAGEB2, RUNX1, SFRP4, SLC7A5, PPP2R3A, NLRP3, HMGN5, ELANE, LILRA4, SYT17, CSF2RB, IKBKG, KRT14, SERINC3, SERPING1, IL2RA, RPL23, AURKA, CD14, SIRPA, LIF, CTSG, GNA11, PF4, C1QBP, HELLS, SEMG1, STC1, THBS4, INHBB, TPM1, TGFB3, PTGDR2, CACNB3, SIGLEC8, WEE1, CYLD, IL15RA, MYBL2, FCER2, H3-5, MTF1, USP9Y, VHL, LIG4, CEBPA, ABCB1, CREB3L1, TAP2, MEF2C, TECR, COX6B1, TLR1, FGF2, IL25, UQCR10, PIK3R2, ANGPTL4, CXXC5, TLR7, IFNAR2, PGM2, ALCAM, EP300, CCL13, HLA-G, LTB, FCAR, SH2B2, KLRG1, IL2RG, OTOA, SNAI2, STAT2, IFT70A, RPA3, PPP3R2, TYMP, AXIN2, LAMC3, SERPINB2, CEACAM6, PPP2R2B, ATP2A2, HLA-DRB5, STAT1, HSD11B1, KEAP1, SIGLEC1, PDGFRB, TCL1B, ZBTB16, EHHADH, BRD4, PFKM, CTNNB1, ICAM4, SPRY1, CCL7, KDM5C, HOXA10, ERCC3, BCL6, LILRB4, PFKFB3, PRLR, SP1, LAMA1, GAGE1, CYP19A1, CLEC4C, FGF7, CDC25A, FPR3, EIF2AK2, CDKN2C, IFNA2, DIPK2B, WNT5A, CACNA2D4, ELMO1, EGR1, ENTPD1, HLA-DQA1, PRKX, FGFR2, ITGAL, IL10, HDAC11, NTRK1, FBXW7, ACTA2, PGR, ICOSLG, ACVR1C, DUSP1, COL5A2, BLM, RPS6KA6, KRT1, FAM124B, NRP1, COL2A1, TTK, HLA-DOB, MS4A1, CD53, TNC, NPM1, NBN, FGF4, CDC6, IBSP, HLA-A, ARG2, PYCARD, RPS27A, MUC4, RUNX1T1, POU2F2, CT45A1, IL22RA1, GLUL, COL17A1, ATM, IL5, EXO1, EIF5AL1, XRCC4, MR1, CD247, TNFSF9, GLS, IL12RB1, FGF18, JADE1, FZD1, ADA, ATG10, S100B, NFATC1, CRABP2, MPL, BRD2, LILRA1, IL18, WT1, SLC1A5, S100A7, SPANXB1, TAB1, LRP6, NDUFA6, WDR76, PDK1, FZD10, RORC, MBL2, PPARGC1B, ADAM12, ADGRE1, ENG, MAPK9, ABCF1, MAPK10, CACNA1D, TANK, DLL3, RAD51C, DEFB134, RPS6KA5, RASAL1, HPGD, ICAM1, SOD1, ID1, APOC2, HLA-DMA, NGFR, UQCR11, RFC4, CXCL10, RAD52, CD38, CD163, DPP4, HES1, IL13RA1, NFKB2, PGPEP1, TWF1, PIK3R1, GDF15, BAGE, ITGA2, ATG16L1, FGF14, RPS6KB1, ITGB6, KIR2DL1, HSP90B1, PIK3R5, HMGB1, BCL2L1, FUBP1, IL2, PDGFC, MEN1, SERINC1, CD37, MDM2, IFNGR2, RPS6, THY1, PLA2G4E, FH, OAS3, ERG, AKT3, FGF6, MNAT1, SFN, IFI16, CLEC7A, LTBP1, MAPKAPK2, FCGR3A, UBE2C, RHOB, TFEB, IL6R, FN1, MST1R, PAX8, CD80, FGFR1, CLEC4E, NOTCH3, FST, RAD21, KLRC1, LCOR, C5AR1, PBX3, MCM2, C3, ZIC2, TACSTD2, PRDX5, IL11, SLC39A6, PLOD2, PLAT, MCM5, LGALS9, PPP3CA, PECAM1, HEY1, TCF7, CD276, APC, PRKAR2A, CASP8, NFIL3, MAP3K20, ZEB1, IL32, LCP1, CNOT2, MLLT3, ITGB2, SOD2, BRD3, HSPA6, CCL18, C2, HDAC5, PTTG1, GIMAP6, FCGR2A, NDUFA13, COL11A1, FCGRT, CACNB2, C1QB, DDIT4, GRIN2B, CNTFR, ARID1A, IL21, STAT5B, TAPBP, ACY1, CPSF7, APOC3, COL24A1, NRDE2, RAC1, TNFRSF13C, NOG, MAP3K13, IRF9, STK11IP, SMAD9, SMC1B, ITK, DGLUCY, MXI1, RAC2, GNGT1, LAIR1, CR2, RAC3, RSAD2, BAP1, IFNA7, RBP4, AFDN, DTX4, ECSIT, CD48, IFNA8, GRB7, ITGA3, MAP3K14, SPRY2, TBP, EFNA1, DKK2, TLR2, ITGAX, CXCL16, KRT17, MICB, FOXO4, BCL2A1, SELP, TPTE, CYP8B1, PRF1, PASD1, LILRA3, NFKBIE, AXL, PPARG, CDKN1A, CAMK2B, CXCL9, MAGEC2, CD1B, CMKLR1, COL4A4, MAP3K12, FLT3LG, CDK4, CD22, MAP3K5, COL4A3, TNFRSF18, HSD17B8, C1R, TBX21, NDUFB7, MAP3K7, RASGRF1, PRKACB, KRT5, MAML2, SNCA, TNFRSF4, KLRB1, CD164, PGF, LIFR, EFNA3, TBL1XR1, BCOR, CD274, MMP3, SMO, PAK3, NDUFS7, FGF10, CTSS, PC, SOX2, TSPAN7, ZC3H12A, C9, MAPK3, SGK2, FOXA2, ZAP70, NEIL1, CCND1, COL3A1, FGF12, IFNGR1, CSF3R, NOD2, FPR1, ASCL1, NOS3, CD4, CST2, ALDOA, MCL1, TTPA, CYBB, TNFRSF10C, WIF1, NEFL, BIRC3, MSH2, CD1A, CACNA1C, PSMB2, CCL15, BMI1, IFITM2, FZD4, TLX1, NDUFA12, PLCE1, REN, PIK3R3, PRKDC, CDC7, RIPK2, CXCL14, CKLF, RAF1, TMPRSS2, SF3A1, SLC2A1, NPM2, ITGA9, ACTB, GNG4, GADD45A, IGF2R, LTK, TP53, E2F1, CDC14B, GATA2, DEFB1, TRIM21, EGR2, THBD, LAIR2, PCK2, CD59, NAT1, MKI67, FUT4, CX3CR1, PLD1, ALK, TSC1, OSM, ACTR3B, MYCN, CCL19, ABL1, PURA, FGF5, CENPF, APOA4, FLT1, ASXL1, FGFR4, CFP, PLA2G4A, COXFA4L2, CEACAM8, NOX1, CASP3, WRN, CCL23, KRT7, NTHL1, HMGA1, BTLA, HK1, TWIST1, PDPN, PIK3CA, PLCB1, PRKACA, FAP, MRM2, MAP3K8, PTEN, BLK, NDUFB4, TLR5, LYZ, CD79B, API5, IL23R, HLA-B, EOMES, PROM1, BCAT1, BTK, PPL, NT5E, CX3CL1, PIN1, SETD2, CD34, TCF3, TNFSF4, CCL2, IL7, PUM1, THBS1, RICTOR, SOX17, FLT3, NDUFA2, MBNL3, NUF2, COL27A1, WIPF1, TNFRSF17, MFNG, PLA2G4F, IL12A, SRSF2, RAB7A, GPC4, SPOP, SNAI1, PLA2G1B, CD6, SMC1A, PTPN5, FADD, CD5, PLA2G4C, PAK5, LAMP3, NGF, SSX1, SPA17, TLR6, SRP54, TNFSF13B, GATA3, PRKAR1B, LRRC32, CARD11, IKBKE, PSMB10, GMIP, HDAC1, SOCS1, AQP9, WNT16, RASGRP1, CD70, BLVRA, CD180, DAB2, CDKN1B, MRPL19, CCNO, ROBO4, CACNG1, KRAS, ATRX, GNLY, PRG2, CXCR6, MCM7, CREB1, CD207, TNFRSF25, GRB2, CACNB4, CLCF1, HDAC2, MAPK8IP2, FGF16, TBC1D10B, GABPA, DTX3, LILRB1, FANCF, ELK1, CFB, MS4A4A, LGR5, CCL26, GRIN1, ROCK1, ENDOG, CGAS, IFNG, ATF3, RANBP2, ETS1, IL3, TNR, HAMP, C6, IFNB1, NDUFB10, WNT4, FCRL2, IRF7, ITGB4, PMAIP1, MAGEA3, PBX1, HNF1A, H3C8, FBP1, HLA-DRB4, COX4I1, TNFSF15, TLR9, LEF1, ITCH, SOCS3, ACVR2A, WNT10B, PPP2R2C, ST6GAL1, STAG2, FLNC, BCL6B, SLC11A1, TP73, CD9, FGF11, CALML6, PIK3CD, CDC25C, LDHA, ATP5F1D, WNT7B, TNFRSF10D, CACNA2D2, DUSP4, LEFTY1, ATOX1, JUP, IL27, PKM, MMP11, POLE2, KLRD1, BMP7, FLNB, GOT1, ADH4, HLA-DQA2, ACVR1B, IL17RA, AKT1, CASP9, HLA-E, KDM6A, CCR3, SGK1, LY86, MED12, BIRC5, SYK, PLAUR, IGF1R, APLNR, MMP1, NR4A3, FEZ1, CD40LG, SHC3, AURKB, BRAF, ITGA6, NSD3, ZBTB20, LAMP1, TRAF7, PDGFD, E2F5, VEGFA, MYB, PRM1, SIGIRR, CTSH, PLA2G5, EIF2B4, FOS, TSHR, BAIAP3, IRF8, IL4, RIPK1, ATG5, MNX1, GUSB, CES3, ALDOC, S100A9, GNAQ, CD46, AKR1C4, GATA1, UBC, KLF4, TREM1, PRKCB, DUSP10, MLH1, KIR3DL2, TET2, NKD1, MAPK1, CRP, BAMBI, CD1D, SPINK1, PNOC, PDGFRA, NSD1, MLANA, IFIT3, CXCL12, CCRL2, SMARCA4, CEACAM1, TICAM1, CD8A, FANCB, WNT6, RUNX3, STK11, P4HA1, IL1B, LY9, CASP12, IL12B, KLRK1, CREB3L4, NKG7, NDUFA7, BATF3, ATG12, CCNA1, EPHA2, NDC80, DLL4, SMC3, TFE3, LYN, MS4A2, TIAM1, PPBP, SRR, KLRF1, SF3B1, C5, GPT, CXCR2, CYP4A11, RASA4, JAK3, NFKB1, CALML3, SMAD5, TNFRSF10A, CHUK, C4BPA, TSLP, PLCB4, SMAD4, PIAS4, JAM3, MTF2, TAL1, ITGA5, TNFRSF9, BMP8A, PSMB9, NFE2L2, GAS1, BRD7, NKX3-1, CCL16, MLF1, KRT10, APP, CD2, XCL1, AICDA, IRAK3, SLC25A1, CHEK1, TTR, TNFRSF11B, ICAM3, PRL, HK2, SELENOK, STAT6, RPTOR, NR4A1, CACNA1G, CCL8, CXCL1, ZEB2, GZMA, BATF, CSF2, KAT2B, S100A12, OAS1, IFNA17, SLAMF1, IL23A, DDB2, ITGA8, IL9, IRF5, GZMH, FGF21, SERINC2, LAG3, SPIB, CD27, FGF1, TAF3, PEBP1, MS4A6A, FANCE, BAX, SIGLEC5, PTGER4, MAP3K1, JAK1, TYMS, LAMP2, TBK1, SFRP2, TCF7L1, KITLG, MAP2K2, KIR2DS2, GPX1, MLPH, TREM2, PARP9, NOS1, FZD2, CDC25B, CDC20, PIM1, IFNAR1, MME, TNFAIP3, MBNL1, ATP5ME, TNFSF8, ITGB7, NUP107, IFI35, C8G, EPM2AIP1, NSD2, FOXJ1, FOXM1, CCNB1, HLA-DPB1, SHC1, HDAC4, MYCT1, PSMB5, ORC6, MAGEA1, ZBTB32, TOX, IFITM1, BNIP3L, SMAP1, CCNB3, HHEX, LAMC2, IL10RA, RELB, CDK2, PTCRA, ITGB1, CD99, IFIH1, EBI3, SLAMF6, SIRT4, NRAS, ALKBH3, COMP, IRAK1, ISG15, IL6, TNFSF10, DNAJC14, KYAT1, TARP, ANKRD28, STING1, TMEM140, TFDP1, PDZK1IP1, FCGR3B, TNFRSF1B, INHBA, CLEC5A, TNFRSF10B, CD47, LGALS3, H3C10, HPRT1, ITGA7, AREG, HCK, NFATC2, CXCL2, MYC, CD86, IL26, RBL2, HLA-F, CACNA1E, PLA2G6, DLL1, CHIT1, BMP5, CASP10, EDN1, KIT, CR1, EPCAM, SOX11, CTLA4, RXRG, CCL3L1, S100A8, GHR, RFC3, PKP3, PYCR2, CREB5, DUSP8, MSRB2, PLA2G3, CCL21, SH2D1B, BID, MCM4, APOM, ZNF205, MSR1, CLEC14A, ETS2, IRF3, PTPRR, CIC, CREB3L3, CALML5, CDH11, COL4A5, XPA, WNT3, ESR2, PALMD, TOLLIP, C3AR1, SHC2, CD3G, KIR2DS3, ATP11C, SREBF1, HGF, TPR, NECTIN1, OAT, RRM2, JAG2, LDHB, AR, ANGPT2, TXNIP, GBP2, CXCL11, CXXC4, TYK2, FGF23, ADH1C, POLR1B, REL, SYCP1, TRAF3, HSPB1, FGF19, MIA, BNIP3, LCN2, RRAS2, IRF2, HDC, CUL1, OAZ1, PHGDH, GSK3B, CEACAM3, IHH, HLA-DQB1, DEPTOR, NCOR1, VEGFD, FOXC1, HLA-DRA, IL16, MAPK8, WNT2B, CLEC4A, LILRB2, VEGFB, CXCR4, NDUFS8, CMA1, TNF, ADH1A, RIPK3, PDCD1LG2, C8A, LY6E, AKT2, IL17B, TGFB1, PRKAR2B, KMT2D, CCR2, SMARCB1, JAML, RB1, FEN1, MCAT, BST1, CCL25, ITGA1, MAPK12, FGF3, CD160, TNFRSF12A, TNKS, PSMB8, CASP7, CD96, TNFSF12, RHOA, SSX4, IGFBP3, IL1RAPL2, FOXP3, MAGEC1, CCL3, GBP4, NR3C1, PHF6, ICAM2, BMPR1B, OASL, NDUFB11, DST, CD79A, CHEK2, LAMB4, EFNA5, ETV4, CD33, CD244, MAP2K1, F12, PCK1, NFATC3, IRF1, ICOS, ROR2, HLA-DPA1, PRDM1, MAVS, CD55, C8B, SPO11, SAA1, POLR2J, SPRED1, CCL5, NOTCH2, LAMA5, CCNA2, CD24, TLK2, SOX9, GTF3C1, WNT3A, IGF1, CFD, VEGFC, HLA-DOA, ICAM5, NID2, PMCH, LRP1, NOD1, IKBKB, IL21R, PRKCE, HDAC10, TXN2, CCL14, EGF, MIB1, IFIT1, FCN1, TGFB2, POLR2A, CSF1, PBK, GNG12, BMP4, FCGR1A, PLAU, COX5B, IL17F, BLNK, ETV7, IL34, EFNA2, ILF3, LCK, NDUFB8, MDM4, IDH2, EYA1, NDC1, CD68, CMTM4, NUPR1, PYCR1, PBRM1, TRAF2, IL22, RGMB, FUT7, GRIN2A, GLI3, FUT5, CD209, LRRN3, CTAG1B, SLC16A2, SERINC5, ETV1, DAXX, PLCG2, PARP12, FZD6, MECOM, GDF6, ERCC6, PLK1, A2M, HOXA11, NCF4, CXADR, ADORA2A, CEBPB, AMBP, POLD1, SELPLG, MPO, NF2, FCER1G, MERTK, DDX43, POLD4, PLA2G10, FGF8, COL1A2, ITGAM, SRD5A2, TWIST2, CXCL5, CTSL, RAD51, NLRC5, ASPG, HSPA1A, CLEC6A, CD19, SPINK5, MFGE8, PRC1, P4HA2, HERC6, PKMYT1, CACNA2D3, ITGAV, EZH2, SELE, MAP2K4, IDH1, BBS1, FGF22, PRR5, LILRA5, NDUFA11, PSMB7, IL18R1, ERCC2, KDR, KRT18, LFNG, AMH, ME2, LOXL2, PRUNE1, BST2, KBTBD8, LY96, CXCR1, TCL1A, EPOR, CCL28, TUBB, MICA, NTRK2, CCR6, IRGM, IL12RB2, MAGEA4, TRAF6, CCR5, BAD, NODAL, FGF20, FASLG, JUN, ANLN, FCGR2B, PPP2CB, SELL, YTHDF2, IRF4, FSTL3, APOL6, COL11A2, DUSP5, IL1RAP, NOS2, COX6A1, E2F3, GLI1, PCNA, IL19, GBP1, LTA, TGFBR1, MRE11, HDAC6, FPR2, SOCS2, NF1, DACH2, RAD50, LTBR, CRLF2, PYCR3, TLR8, FZD7, APOE, H3C2, KRT19, LAMA3, LILRB3, TXK, ERBB2, TLR10, TNFRSF11A, REPS1, INPP5D, SIRPB2, MSH6, PDGFA, IFI27, TFRC, NANOG, FANCA, IL1RN, LAMB3, C7, F13A1, BRCA2, TPSB2, IL17RB, CYFIP2, IL36R, RPLP0, SFRP1, SIX1, PLA1A, CCL4, CSF1R, MASP2, TPM4, FAAP24, TMEFF2, CD69, IER3, CD84, HLA-DRB3, POLR1G, BMP6, OTC, ARMH3, LRP5, PRKACG, CD3E, CBLC, SPACA3, CCL22, RIN1, STAT3, MMP9, CDKN2A, CCR7, RRAD, RORA, CCL20, PPP3CC, BDNF, IL33R, TIRAP, CD58, CD28, PDGFB, TICAM2, MAF, ITGA4, CCL17, SFXN1, RELA, BIRC7, DUSP2, C1S, TAPBPL, TMUB2, EWSR1, RYBP, APOA1, IL1A, COL4A6, PSAT1, ANXA1, ARID1B, TLR4, VCAN, ACOT12, CMTM6, POLR2D, PAX3, PITX2, PTGS2, HAVCR2, ATR, CD8B, TNFRSF1A, PRKCA, CD44, COLEC12, ANGPT1, UBB, TNN, MARCO, THEM4, OPN3, PRAME, TNFSF14, TNFSF13, WNT2, SMAD2, BRIP1, PDCD1, PVR, MRC1, NASP, HLA-C, IL13RA2, CTCFL, CXCR3, PIK3CB, PPP3R1, E2F4, ATF1, FZD8, NFKBIA, OLFML2B, IL3RA, GADD45B, IL20RB, VTCN1, IL11RA, MX1, SIN3A, SMPD3, HACD2, ATF2, H2AX, BCL2, DNMT1, SKP1, CD1E, UBA7, MIF, FZD5, KIF2C, ITGA2B, LRP2, MGMT, ANP32B, HHIP, TNFRSF13B, ARNT2, CDKN1C, EIF4EBP1, MAPK8IP1, TAP1, RASGRF2, ASPNAT, SKP2, GPI, PRKCD, NDUFA1, RIGI, RNLS, IRS1, CACNA1H, RBX1, PTCH1, RPL7A, DDIT3, GZMK, BMP2, GZMM, NDUFA3, PMS2, NCOR2, ASPA, CCR9, ITGB3, PRKAA2, SOS2, MMP7, CXCL13, PAX5, DKK1, CXCL6, BBC3, HIF1A, IL1R2, IL22RA2, NCR1, DKK4, TBXAS1, ID4, FGF13, ROPN1, IFNA1, FLG, CDH5, LBP, MET, CEP55, PLA2G2A, RIMKLB, PNMA1, FCER1A, HLA-DMB, BAG1, CBL, CDKN2B, SERPINH1, DMBT1, CLU, KLRC2, CD300A, DSC3, STAT4, GZMB, PSMC4, MAP4K2, CACNG4, SERPINB5, CCND3, L1CAM, PVRIG, TRAT1, CCL27, CCL24, KRT6B, SAMD9, IL20RA, TMEM163, RELN, CACNG6, EPO, PTCD2, APOB, PSEN1, IL13, CARD9, IL6ST, TNFSF11, RASGRP2, CD83, NKX2-1, FOSL1, PSPH, SUV39H2, CDKN2D, CCND2, BCL10, DSP, UBE2T, POLB, MPPED1, FANCG, CD200, CHAD, XCR1, HOXA9, CCL1, IFIT2, PIK3CG, CFI, DNMT3A, RAG1, NAALAD2, XCL2, P2RY13, CCR1, TMEM45B, PTPRC, F2RL1, POLR2H, SHC4, SETBP1, AXIN1, TNFRSF8, ISG20, GADL1, ASL, IGLL1, JUNB, CAPN2, NECTIN2, FLNA, RNF43, OLR1, LAT, TIE1, PML, ITGB8, WNT10A, RIMKLA, FZD3, DUSP6, MAGEA12, COL1A1, JAK2

Column: 40478_2023_1543_MOESM2_ESM.xlsx-Gene_Targets-HUGOSymbol
Genes (1765): TOX, NF1, GZMM, SETBP1, E2F5, GRIN2B, CD1C, E2F3, IFNG, PBRM1, PROM1, CXCL11, SELL, SLC1A5, KLRD1, PITX2, LCK, LYN, CACNA2D1, FOXM1, PLA2G3, FGF5, PRKCE, IDH1, PPP2CB, CCL22, PLA2G1B, EPOR, KDM6A, ABL1, FANCA, TOP2A, POU2F2, STAT2, LEFTY2, SREBF1, AQP9, SOX9, SLC7A5, ARID1B, RFC4, RAG1, CXCL5, MCAM, CDKN2B, DKK4, PRMT8, REPS1, PLA2G10, TICAM1, ICAM2, FGF12, HLA-DQA2, FOXJ1, NDUFA13, API5, ITPK1, C5, BIRC7, CACNA2D4, ATF1, TAB1, BNIP3L, CDKN2C, DLL4, MERTK, CD244, INHBA, CXCL12, KBTBD8, RXRG, NPM2, MAP3K8, LAMB3, ALKBH2, NUP107, PRL, OSM, SIRPA, TIRAP, CEBPE, SOCS2, IL18RAP, CDKN2A, DACH2, CX3CR1, HCK, ATG10, LAT, LY9, KLF4, CASP9, CDC20, APC, JUN, NOS2, MAGEA4, IL3, TPI1, NUMBL, NECTIN2, CD6, ICAM1, C7, RPS6KA6, HLA-G, TECR, SOX10, CCR4, ASCL1, SERPINH1, RUNX1, FOXO4, CCL26, CKLF, PYCR2, PKP3, HGF, ADH1B, IL18R1, DTX3, ZIC2, CXCL2, PRKACA, PRKAA2, MYD88, MASP1, BCL10, ELANE, TLR5, BST1, TWIST1, MEF2C, ANXA1, PARP4, GADD45G, MAP3K20, CBL, MRC1, HSPA2, POLE2, MBL2, GZMK, P4HA2, CLU, CRABP2, ITGB2, CXCL10, CFD, S100B, ATF2, OAZ1, NFKB2, TSHR, IL12RB1, PRKX, AIRE, MSH6, FGF14, CYP4A11, CASP1, NFKBIE, DSP, PNMA1, APLNR, GPX4, PRKCA, PSEN2, GBP1, CD4, PTCD2, PIN1, FCN1, MST1R, WNT4, CDC25A, TLR3, CD1A, NTRK2, PLA2G5, COL4A6, IL21R, CCL1, HSD11B1, CDH1, CST2, IRF9, EWSR1, C3AR1, ITCH, HOXA9, NID2, CLEC4E, NUPR1, DLL3, NUF2, MAPK10, SPACA3, IL12RB2, UBC, GAS1, GOT1, WNT16, HSP90B1, ERCC6, BRCA1, SP1, TXNIP, PF4, CSF1, MCM5, GNLY, MMP9, IL1B, KMT2C, PAK3, SPOP, RANBP2, TNFRSF13B, IRF3, APH1B, PPP3CC, KYAT1, PSPH, SELE, ECSIT, TYK2, NDUFA3, SERPINB2, GHR, BBS1, CENPF, KRT10, CUL1, CD163, MRPL19, CCR3, PBK, LIG4, LAMA5, ITGB8, IL1R1, CYP19A1, CD8B, CCRL2, ASPA, IL9, CCL2, IL24, GUSB, SLAMF6, BMP4, MPL, ESR1, ACVR1B, LILRA1, NDUFA12, HDAC6, PTGER4, JUP, CD79A, CDH5, SGK2, HERC6, SFRP1, FOXA2, IFITM1, TLK2, EGR1, CSF2, MUC4, MDM2, IL6ST, PDGFRB, ETV7, STK11, MLF1, KLRB1, HLA-DMA, WIPF1, CAPN2, ITGA8, CACNA2D2, PAX8, STING1, CFI, HOXA10, CD19, ATG5, KLRC1, ITGB7, FGF2, PGR, CREB1, TNFSF4, SMO, WNT3, TMUB2, LYZ, ANP32B, MSH2, TAPBPL, PLK1, EYA1, GPT, SERPINA1, ETS1, GADD45A, CXXC4, CCND1, GAGE1, MTOR, PIK3CD, CD36, NECTIN1, MMP1, RAC1, IER3, ICOS, IGF1, NR3C1, FGFR2, TWIST2, ILF3, WNT5A, RPS6, NOTCH1, EIF4EBP1, NDUFB7, GNA11, PRM1, SOX2, CD1E, DUSP10, IL1RAPL2, DTX4, CMTM4, DUSP5, CTNNB1, SBNO2, IL17RB, GSK3B, STAT6, TYMS, NDUFA6, SMAD5, CXCR6, AMER1, SLC39A6, IFNGR2, CDC6, PBX1, CXCR4, RSAD2, CDC14B, CCL20, IL1R2, OLR1, HMGB1, MAPK1, AURKA, HMGN5, MAPK11, LAMC3, TFEB, ALCAM, SPRED1, PVR, COX6A1, SLC2A1, GLS, MAPKAPK2, IL2RA, RUNX1T1, CCND3, TBL1XR1, CIC, TCF7, TAP1, LTB, TLR10, TNFAIP3, TBP, CD70, NFATC2, PPARGC1B, CXCL16, EPM2AIP1, AMBP, ETS2, TPR, MRM2, TLR9, CD8A, HLA-C, CCNB3, DUSP2, PLCG2, NSD2, CARD9, TNFSF10, JAG2, FGF9, CACNG6, HMGA1, CACNB2, MR1, APOA1, WDR76, UBA7, PDK1, ATM, ARG2, PPP2R1A, TNFRSF11A, FGF20, TMEM163, INHBB, TPO, LTF, MAPT, CD9, LILRA4, LAMB4, EPCAM, SHC2, JAML, PYCR3, IL10RA, FAP, TOLLIP, PMEL, SPRY2, SELPLG, PLD1, ADA, DST, MLANA, CARD11, FANCL, C8B, TAPBP, NOX1, PFKFB3, ZBTB32, SDHA, GLUD1, PHGDH, NFATC1, IL17RA, MXI1, TBK1, MAGEC2, STMN1, HDAC11, SLC25A1, EPO, TXN2, CDKN1B, HLA-DRB4, IL3RA, LBP, IGLL1, MAVS, CXCR2, CD274, AFDN, TNFRSF18, IL17B, RGMB, ITGA5, ATRX, UQCRQ, CD55, TNC, GDF6, SMARCA4, KMT2D, THBS1, MIB1, ENTPD1, AREG, TIE1, AKAP1, MMRN2, BRD3, SYK, RELN, MEFV, TNFRSF10B, FGF21, COL1A2, FANCB, OPN3, IFNA1, FGF10, RFC3, BMP5, ITGAV, IGFBP3, MCM2, DTX1, XCR1, SYT17, RICTOR, UBE2T, CXXC5, TNFSF13B, VSIR, CMA1, MICA, IL15, SPO11, SHC1, CCL8, ASPNAT, KIF2C, MTF2, DUSP8, NTRK1, CHIT1, LAMC2, TFE3, HDAC5, IL1A, CREB3L3, KEAP1, THBD, CYFIP2, RPTOR, CTSG, L1CAM, COL4A3, GLI3, MCL1, CD3G, RNLS, PPARG, UQCR11, ERCC2, MNAT1, COL11A1, ABCF1, JADE1, BCAT1, IL33, LTK, POLD4, C5AR1, HK1, LILRB4, EOMES, SEMG1, CCR2, PDZK1IP1, SF3A1, CTSL, PECAM1, S100A12, SOX11, CTCFL, NLRP3, BRIP1, SIN3A, TUBB, CASP10, HES1, TRAF3, PRDX5, PSMB8, CXCR1, SLC16A1, FZD4, CCL27, FLNB, CCND2, ITGA3, AXIN2, ABCB1, APP, FBP1, SKP1, IBSP, PLA2G2A, COL11A2, MAP3K7, TYMP, DEFB1, POLR1B, SFN, MPO, MS4A6A, CREB5, ALK, MAPK12, IL13RA2, MPPED1, SPN, ME2, IRF1, IRF8, FCER1A, LGR5, HPRT1, PCK1, PFKM, TP53, APOA4, CACNA1H, SF3B1, MICB, FGF3, PIK3R5, EXO1, PGM2, FGF1, ENG, FAS, CCNE1, IL33R, FGF13, AICDA, POU5F1, NR4A3, SFRP2, IL4R, LTBR, LCP1, BMP7, ASL, DKK2, IL2RB, ADAM12, CASP12, TSPAN7, NEIL1, CTAGE1, PRKACB, IL18, GNG12, TGFB2, GRB7, MCM7, E2F4, MGMT, IL1RN, TNFRSF14, ARID2, BCL2, CD1D, TMEM45B, KRT17, ID4, TNFRSF10A, KDR, POU2AF1, CD247, FZD9, PRC1, PLA2G6, CPSF7, MRE11, HLA-F, CTSW, IL22RA2, WNT5B, ADM, ASXL1, CYP8B1, APOL6, CD59, IL12A, GOT2, NT5E, RBL2, CCNB1, SRP54, CRLF2, CTSS, TLX1, NFATC4, ITGA7, CD79B, FGF19, MAPK3, ACSF3, LAIR2, FCER2, CMTM6, RPA3, SIRPB2, SNAI2, H3C10, ITGB3, IL5, CCL5, WNT2B, LIFR, CCR9, ITK, BLNK, ERCC3, GRIN2A, PAX3, HDAC4, NOTCH2, TNFRSF4, EFNA1, NPM1, NAT1, HLA-B, ADH1C, SNAI1, CHEK1, KRT5, PIK3CA, SPRY4, XPA, PYCARD, EFNA2, CD69, LAMP3, GPI, TNFRSF10D, HOXA11, UQCR10, TFDP1, CDC14A, HDC, WNT10A, ISG20, OTOA, SMAD2, FPR1, ATG16L1, COL6A3, PTPN5, CD207, UTY, IFIH1, TNFRSF25, TNR, ANGPT2, NDUFB1, DSC3, SPRY1, NDUFS8, PRKCD, AXL, ICAM4, MEN1, TNFRSF13C, MAD2L2, FZD8, ACOT12, IRS1, NDUFA2, BRAF, CD34, BAGE, PTPRC, TXK, TNFSF15, LDHB, CLEC4C, FST, LFNG, SUV39H2, TNFRSF1A, LAG3, CCL25, KRAS, GBP2, PPL, SPA17, SOX17, BCL2L1, KLRG1, CHUK, TGFBR2, CDK1, CXADR, RIPK1, IL6R, KIT, BLVRA, ATOX1, CXCL14, CDC25C, COL1A1, SERINC3, IL13, NOG, CMKLR1, POLR2A, RAD51C, RASGRF1, RPS27A, IL25, CSF3, RIGI, APOE, EIF5AL1, TBXAS1, NGFR, PIM1, BMP6, MME, ERO1A, NTF3, TFRC, IL17F, BAP1, GPX1, LRRN3, NDC1, IL6, WNT11, GIMAP4, FANCC, MX1, CACNB3, PDPN, CDKN1C, RRAD, TTR, CXCL13, IL20RA, COX5B, CD99, IFIT1, COX6B1, COL3A1, BAX, RELA, FCRL2, FANCG, TNF, CDKN2D, TBX21, CCNA2, HHIP, REL, CFP, MAP2K2, CEBPB, CX3CL1, TCF7L1, IRAK4, RAD51, HLA-E, CD5, WNT7B, SNCA, CALML5, SLC11A1, TERT, TNFSF13, FZD6, GDF15, FCGR2A, COX4I1, CNTFR, ATG7, KLRF1, CD58, PLA2G4A, NFAM1, FUBP1, MS4A2, ARNT2, RASAL1, PKM, PRG2, JAK3, SGK1, ENDOG, IL2RG, IL36R, LIF, KRT6B, IL32, RAD52, ZEB1, HLA-DPB1, CLEC6A, DDX43, NDUFA11, SAMSN1, IFNAR2, EFNA5, P2RY13, COL6A6, DDB2, ATP2A2, CSF3R, C1QBP, KDM5C, IRF5, MCAT, MLH1, SIGLEC1, CD14, IDO1, SPINK5, FGFR1, SMAP1, ACTR3B, VCAN, FOXL2, BCOR, DDIT4, PSAT1, CD22, BAIAP3, TCF3, IFNL1, CD3E, JAK1, CD276, PURA, EZH2, SPINK1, HDAC3, BRD2, CXCL8, ST6GAL1, HLA-DQB1, MYC, GNAQ, CTSH, DNMT1, LTBP1, ICAM5, PTTG2, TREM1, RAC3, CEACAM6, SSX1, RYBP, SOD1, BCL2A1, TRAF6, CDC7, OASL, PDGFB, SETD2, IL19, IKBKB, THY1, IRF2, MAPK9, IHH, TSC1, SH2D1A, IFI16, SOS1, IL26, PLAT, GADD45B, NDUFB8, CD209, PSMB7, CD96, MCM4, POLD1, PLCB1, FUT4, ANKRD28, PDGFD, TMEM140, UBE2C, NLRC5, CD48, XRCC4, BMPR1B, HLA-DQA1, PML, MELK, IGF2R, EIF2AK2, DOCK9, MAPK14, BST2, PLCE1, PCNA, EDN1, NCOR2, DUSP4, CCR7, TNFRSF10C, CEACAM1, NOD1, ARNT, PRKAR1B, FLNC, BMP8A, SHC3, FLT3, C3, THEM4, CCL18, MAML2, MBNL1, NFKB1, MAF, MMP11, SIGLEC8, HMGA2, CRP, CR1, PAX5, MAGEB2, FGF18, H2AX, EHHADH, CEACAM8, HACD2, TNFSF9, PMAIP1, PRKACG, FZD10, FGF8, SERINC1, IRF4, MDM4, APOB, PSMD7, CASP8, TAL1, LEF1, ALDOC, WRN, ITGAE, SYCP1, CHEK2, IFNA7, SHC4, SFRP4, CCL21, TPM4, BRD7, ITGA1, GIMAP6, MKI67, PEBP1, FSTL3, CSF2RB, STAT4, CDH3, PTCRA, RAB7A, S100A9, CYLD, MLLT3, ITGB1, CCL13, IFT70A, MAGEA3, DAB2, TREM2, NDUFB10, PDCD1LG2, PASD1, ARG1, AMH, IL22RA1, TDO2, TTK, CD1B, IL7, CCL19, TGFB1, TAP2, MAP2K1, RIPK3, RASGRP2, TIAM1, NOS1, C9, HLA-DRA, PLCB4, ZBTB20, MSRB2, BAD, BIRC3, CALML3, LAMA1, LGALS3, EGFR, SPP1, BMI1, IFNA2, EBI3, DLL1, CEBPA, MFGE8, COL5A1, RIPK2, CCR6, NFE2L2, TET2, RHOA, IFITM2, FCGR3B, RET, APOC3, EP300, CXCR3, BID, IL20RB, TLR6, IL34, CCNE2, STAG2, ATR, FUT7, TRAF1, NGF, FLG, MAPK8IP1, ATP11C, NKG7, SPIB, VTCN1, CD28, ID2, CD27, PRLR, RRM2, TANK, PTTG1, IL21, RPLP0, C8A, IFIT3, DPP4, EIF2B4, MYBL2, CD24, NRDE2, TNKS, CNOT2, PKMYT1, ZBTB16, CASP3, PSMB2, C1QB, NFIL3, COL24A1, GATA1, AR, CYP4A22, CCNA1, VHL, MAP3K14, PYCR1, PTCH1, KIR3DL2, MBNL3, ARID1A, PSEN1, AKT1, PIK3CG, LOXL2, CDC25B, PSMB9, CCL15, CACNA1G, REN, SIX1, TLR1, PSMB5, OAS2, IFI35, BCL6, CD40LG, CCL23, IL7R, MAGEC1, HSD17B8, PLAUR, MAP3K12, CD84, HSPB1, RBP4, GRIA3, YTHDF2, IL17A, IL1RAP, IFNAR1, CD53, TLR7, SOST, F13A1, ZNF205, ITGA2, MAGEA12, ETV1, GTF3C1, ISG15, RIMKLA, HES5, RORC, LRRC32, BCL6B, HDAC2, LAMA3, FCGR2B, NOTCH3, CACNA1D, LEPR, CXCL6, IL11RA, HDAC1, CTLA4, FGF6, CPA3, RPS6KB1, PMCH, KRT1, CD40, LY86, PBX3, FPR3, STK11IP, DTX3L, PAK5, FLT3LG, TMPRSS2, CD164, CD2, CCNO, BAG1, SOCS1, HIF1A, C4BPA, C1R, MS4A4A, MMP7, OAT, TCL1A, PRAME, FADD, CCR1, WNT7A, CCL24, C8G, H3C2, GABPA, RAC2, EGR2, SLAMF7, BRD4, GATA3, PMS2, CEACAM3, GBP4, PCK2, CCL3L1, PDGFRA, ITGAX, IRAK2, PIK3R3, PPP2R2B, IL11, ATG12, TNFSF14, BLK, ACVR2A, MAP4K2, SOCS3, APOM, FCGRT, SLAMF1, GNG4, SMAD4, ITGAM, PRKCG, NCOR1, GPR160, JUNB, DIPK2B, TARP, G6PD, CACNG4, GNGT1, HLA-DOA, IKBKG, CD33, BLM, CCL17, CD47, CBLC, FCAR, P4HA1, GLI1, PIAS4, HLA-DOB, ITGA2B, PRDM1, TNFRSF1B, PRUNE1, RNF43, HLA-DMB, NFATC3, LCOR, CD81, CLEC5A, CACNG1, DNMT3A, PRKAR2A, IRAK1, NDUFS7, RBX1, IL10, NR4A1, BMP2, NDC80, F2RL1, ENO1, MUC1, PUM1, PPBP, KRT19, FGF4, GPC4, CEP55, HEY1, BATF3, ROBO4, NOS3, IFNB1, CD83, CD63, POLB, CDK6, SERINC5, ROCK1, KITLG, IL4, VEGFB, IRF7, CD200, RELB, LILRA3, SERPING1, RAF1, LRP1, FOXP3, TGFBR1, LILRA5, MAP2K6, B2M, STAT3, NDUFA7, WNT10B, NSD3, PDGFC, FOLH1, CACNA2D3, CD160, HELLS, TLR2, MARCO, DUSP6, GZMH, ACTB, FYN, MED12, MECOM, SPANXB1, C1S, CREB3L4, TCL1B, CACNA1C, MTF1, A2M, PLOD2, PPP3R1, MMP3, CXCL1, FGF7, IRGM, IFI27, ELMO1, FOXA1, CAMK2B, TAF3, CACNB4, MLPH, ASPG, ZAP70, GTF2H3, AKR1C4, PSMC4, GZMA, NKX3-1, FANCF, FOS, ULBP2, TNFSF11, TWF1, NKX2-1, STAT5B, IFI6, DEPTOR, LEP, MAPK8IP2, BAMBI, CLEC14A, IL27, CD3D, FPR2, FBXW7, FN1, TMEFF2, DDIT3, PPP2R3A, MUTYH, TPTE, ACTA2, OAS3, SERPINB5, IL22, PARP9, RPS6KA5, POLR2J, FUT5, WNT6, BATF, SLC16A2, CD180, COLEC12, TGFB3, CREB3L1, AKT3, CCR5, AURKB, SMC1B, SH2B2, TRAF7, TNFRSF9, BIRC5, PPP3CB, RHOB, TNFSF8, PC, NDUFB11, IL12B, JAK2, DEFB134, COXFA4L2, RRAS2, CD68, PALMD, CD300A, PHF6, TNFRSF11B, COL27A1, PPARGC1A, NKD1, RIMKLB, PSMB10, NASP, SIGLEC5, FGF23, LCN2, RORA, ATP5F1D, MAP2K4, FASLG, ANLN, DKK1, ANGPTL4, MAP3K5, TSLP, F12, CXCL3, TRIM21, RB1, SFXN1, IKBKE, CHAD, FH, PLAU, LAMP2, HDAC10, SMAD9, MYB, FGFR4, CCL16, MAP3K13, SIRT4, ORC6, CREBBP, ROR2, SAMD9, CLCF1, CD46, NDUFA1, AXIN1, CR2, DUOX1, NF2, LRP2, MET, ZEB2, PPP3R2, SIGIRR, CDH2, IDH2, GMIP, ITGA6, ERBB2, S100A8, PLA2G4E, CASP7, MS4A1, PGPEP1, FOSL1, SMC1A, ESR2, DAXX, TNFRSF17, FZD7, MASP2, PPP2R2C, IL2, DNAJC14, ITGAL, WEE1, NCAM1, PDCD1, CLEC4A, ADGRE5, HSPA1A, MDC1, GATA2, COL4A4, POLR1G, CD7, LTA, CES3, ADORA2A, FANCE, FGF17, RASGRF2, PRR5, TLR8, ANGPT1, DGLUCY, NFKBIZ, ADGRE1, TBC1D10B, HRAS, CD74, TIGIT, LY6E, OAS1, ICAM3, C6, COL17A1, SELP, KAT2B, OLFML2B, TTPA, USP9Y, NEFL, CAMP, JAG1, NOD2, SERINC2, FGF22, LEFTY1, OTC, THBS4, ATF3, CGAS, PNOC, NRAS, IFNGR1, IFIT2, STAT1, PRF1, FAM124B, FUT8, GNG7, IL13RA1, CD86, ACVR1C, ITGA4, EPHA2, FEZ1, SH2D1B, NCF4, LILRB2, GLUL, FZD2, CYBB, VEGFD, CD37, RIN1, GZMB, ADH4, FAAP24, SMPD3, KRT7, TLR4, BTLA, RPL7A, CDH11, GRB2, SMARCB1, POLR2H, FEN1, FGF16, FZD3, H3C8, SOS2, ALKBH3, MSR1, BDNF, MAP3K1, MYCN, TRAF2, E2F1, DMBT1, IRAK3, PRKDC, CT45A1, CFB, SKP2, NAALAD2, TNN, PLA2G4C, NDUFB4, FLNA, STC1, NBN, HK2, PRKAR2B, FOXC1, PRKCB, VCAM1, WT1, SMAD3, HPGD, PARP12, TP73, ITGB6, FZD5, COMP, WNT3A, HLA-DPA1, HHEX, VEGFC, ETV4, ELOB, IGF1R, COL4A5, PTPN11, CCL14, PLA1A, ARMH3, NODAL, CALML6, LAIR1, EFNA3, MYCT1, RAD21, NFKBIA, ITGA9, NSD1, MAPK8, POLR2D, TACSTD2, ROPN1, SRR, HAMP, SRSF2, MNX1, IL23R, CDK2, ZC3H12A, WNT2, CD44, RUNX3, ERG, ADH6, SMC3, NCR1, BBC3, PLA2G4F, LRP5, RAD50, EGF, TNFSF12, PIK3R2, WIF1, CCL11, MFNG, INPP5D, LDHA, IFNA8, PDGFA, SRD5A2, TNFRSF12A, GADL1, CCL7, BRCA2, FGFR3, CCL28, FCER1G, IL23A, C1QA, FLT1, SELENOK, ELK1, BNIP3, GRIN1, PPP3CA, VEGFA, BTK, CCL4, NRP1, LY96, PIK3R1, COL5A2, LRP6, TPM1, XCL1, FGF11, FZD1, PGF, ID1, PTGS2, C2, CSF1R, TNFRSF8, PTPRR, ITGB4, GNAS, HAVCR2, RASGRP1, LAMP1, PTGDR2, CACNA1E, IL5RA, TRAT1, APOA2, CD38, TNFAIP6, AKT2, CLEC7A, GPSM3, DUSP1, TNFSF18, PIK3CB, COL2A1, MAGEA1, SOD2, CXCL9, CDK4, KRT18

Column: 40478_2023_1543_MOESM3_ESM.xlsx-Infant_1-Infant_1
Caption: expressed genes (DEGs) between iROI-M+ and iROI-M− were identified in all 4 cases (Injured1: 8**3**)  Additional file 3: Sheet 2. Differentially expressed genes in respective iROI-M− versus iROI-M+. Differentially expressed genes (DEG) in respective iROI-M− versus iROI-M+ in 4 injured infants. FC: fold change
Genes (83): CEBPB, STAT4, KRT1, ITGA3, TPM4, KLRC2, TOP2A, S100A9, MTOR, IFNGR2, IL12RB1, RAG1, CCRL2, FGF5, PRKAR2A, BRD2, CHIT1, ASXL1, NOD2, TWIST1, MAPK11, PDGFA, HNF1A, BTLA, SHC1, BRAF, IRF8, SMAD9, LCP1, RASA4, RFC3, ID4, CCR2, COL6A6, THBS4, MMP9, SOX10, PLA2G1B, HSD17B8, ATF3, SP1, COL24A1, GLUD1, TXNIP, MKI67, ITGAV, ITGB4, SKP2, H2AX, CD19, THY1, ECSIT, BRD4, SMAD4, STAT3, DEFB1, TSC1, UBA7, CTSL, MSRB2, APC, THEM4, IL13, KRT14, SLC25A1, TPR, MMRN2, PVR, PALMD, DSC3, CD9, TWIST2, BAG1, PIK3R1, ULBP2, SHC3, ZEB2, KDR, RBL2, PGM2, ILF3, FH, ITGA6

Column: 40478_2023_1543_MOESM3_ESM.xlsx-Infant_2-Infant_2
Genes (80): MME, S100A7, PRUNE1, PIK3CG, A2M, KRT17, DUSP1, PHGDH, GDF6, HLA-A, HLA-DQB1, SELPLG, TFDP1, RORC, L1CAM, TGFB2, ADM, FLG, PLD1, CYBB, C3, IL12RB1, FZD1, CDKN1A, CXCR2, TXN2, AURKB, TREM2, SPP1, FGF9, FPR1, TNR, CKLF, EP300, CMKLR1, OAS2, CD276, CXADR, GIMAP4, VSIR, CDKN2A, TAP1, IL33, HOXA10, GLI3, PC, TAPBPL, PDGFB, NT5E, SPA17, H3C10, GPX1, C1QB, SOX9, H2AX, CXCR6, RASGRF1, GNG4, MBL2, HMGN5, STAT3, CPSF7, CD40LG, IGF2R, COL27A1, CD38, PKM, PRKACB, CD68, CD19, SFN, B2M, TLR10, MYB, TTR, MCAT, CLEC4E, CLU, IL7, CEBPB

Column: 40478_2023_1543_MOESM3_ESM.xlsx-Infant_3-Infant_3
Genes (94): OLFML2B, ENG, RGMB, FZD2, LAIR1, ITGAX, NECTIN1, KIR2DS3, CD276, S100A8, NDUFA3, IGF2R, C2, APC, WEE1, CCL7, HK1, PSMB8, TNFRSF17, ITGA8, TNFRSF1A, ERBB2, IDH1, IL34, H3-3A, PKM, IL15, RFC4, FCGRT, CD46, BCL2L1, NDUFA1, CD53, CCL3, TNR, IFNAR2, RHOA, CD84, CD47, PRKCD, GATA3, PHF6, NDUFA11, TGFBR1, LAMP1, KLRF1, GPX1, B2M, SRSF2, IL13, ITGB2, PVR, H3-5, S100A9, JUNB, MFGE8, NDUFA7, FGF2, APOC2, NDUFB10, SYK, FCGR1A, HLA-E, CTSH, CD81, MAVS, ETS1, CD1A, ACTB, SIGLEC8, ELOB, TFDP1, PYCARD, LY9, FYN, NFE2L2, IFI6, PLAU, TYMP, NDUFB11, SLC7A5, PLA2G10, SERPING1, CD14, LTBR, PNOC, CHIT1, OAZ1, CD180, IFIT3, TLR5, TREM2, BRD7, LY96
